Source: Rummagene, which extracts columns of genes from supplementary tables. Genes are given as human symbols even where the study used another organism, and not in the table's order.

Genes (157): PRDM9, BRD2, NFYC, BRD9, TFAP2C, THRB, NEUROG2, MEIS2, YY1, ZBTB26, TCF4, BCL11A, ZNF664, MAFK, MBTPS2, ESR2, ZNF316, RUVBL1, SMARCC1, GABPB1, GATAD1, RCOR1, CREM, UBTF, LCORL, BMI1, RAD21, CTNNB1, ZNF639, FOXA2, BRD3, LEO1, ZBTB7A, ZNF263, CBFA2T3, NFKBIZ, ELK3, MSC, BATF3, SMAD3, KLF15, MNT, TEAD3, NSD2, ZNF614, GRHL1, SOX13, ETV2, FOSL2, EHMT2, RXRB, SIN3A, MYRF, UBP1, HDAC2, ZNF395, OVOL2, E2F8, SETDB1, PTEN, MITF, KLF11, MBD1, RBFOX2, SUZ12, PRDM6, NFKB2, KLF4, FXR2, UPF1, EZH2, KLF10, CHD4, INTS12, NR3C1, SP1, EP300, SMARCA4, BMAL1, LHX2, TBX21, ZEB1, FOSL1, PTBP1, CTCFL, NFIA, APC, ZNF48, STAT2, BHLHE40, TP53BP1, DTL, AGO2, TRIM22, RBL2, GATA6, IRF2, ASF1A, BRCA2, RING1, IKZF2, SOX17, ME1, PPARG, U2AF2, TEAD1, HMGB2, DUX4, KDM7A, CHD8, PEX2, RBPJ, GTF2F1, SAP130, BPTF, HNRNPH1, ZNF449, SMARCA2, SOX8, MGA, HNF1A, SFPQ, JUN, NFKB1, CRTC2, FOSB, TSC22D4, RUNX2, EHF, GABPA, SMARCB1, ZNF366, SRSF7, HOXB8, RBBP5, BRD4, ZMYM3, PRDM10, ZKSCAN8, L3MBTL4, KDM5B, ZNF157, AGO1, KMT2B, RFX5, TBX5, PBX3, STAG2, ZC3H8, ZNF701, CENPA, BRCA1, ZBTB33, CEBPB, ZNF770, XRCC5, HSF1
Column: ADVS-11-2400741-s001.docx-3-Human_GTRD

Genes (158): HOMEZ, KDM3A, MIER2, MLX, MED16, EBF1, ZBED5, NR2F6, RUNX3, MLLT1, NCOA1, ARID4B, GRHL3, CHD7, TARDBP, ELF3, ZFP64, GATA4, ERCC2, NRF1, PCBP2, NEUROD1, ZXDC, RAG2, ETS1, CTBP1, SP4, SUPT5H, GATAD2B, ZNF511, EPAS1, SIX2, ZNF217, EED, DPF2, PADI2, TAF1, SMC1A, YAP1, RUNX1, CDKN1B, IRF1, EBP, FOXK2, SMAD1, CDK2, HMG20A, TGIF2, KDM5C, RERE, FLI1, SNAPC4, NCOR1, HIRA, RBM39, RAD51, ZNF205, HNRNPK, ESRRA, SS18, SRCAP, SRSF4, MECOM, CBX1, ZBTB16, CTBP2, GLIS3, NKX2-1, AHR, EBNA1BP2, MIXL1, SCRT1, F10, HOXA9, CREBBP, EBF3, EP400, SLC30A9, FIP1L1, LMNA, ZBTB17, HIF1A, NFIL3, ZNF554, HES1, ZNF35, DMAP1, ZNF592, CREB1, SKI, HNRNPUL1, THAP11, VDR, PCBP1, FUS, BICRA, IRF4, SMAD2, ZSCAN5A, RFXANK, DDIT3, TEAD4, NR2F1, MBD2, HOXC5, RARG, EMSY, APOBEC3B, CLOCK, TCF7L1, NR1H3, WDR5, SP140, RXRA, HDAC1, DAXX, ZNF644, NCOA3, ZNF341, PBX4, FOXP1, HMBOX1, OLIG2, INO80, EGR3, HNF1B, FOXO3, SRSF1, EOMES, FOXH1, GRHL2, KDM5A, SMARCA5, ONECUT2, ELF1, HMGXB4, LYL1, SUPT6H, RBBP4, HNF4A, PROX1, ZNF652, ETV4, EN1, MLXIP, SRF, NKX3-1, SRC, PHF8, TET2, CBX3, MBL2, REST, NOTCH1, MTOR, ZFP1, NFE2, RELA
Column: ADVS-11-2400741-s001.docx-3-Human_GTRD_1

Genes (159): PRMT1, DCP1A, TWIST1, GLIS2, TCF21, GFI1, MBD4, ZHX2, SREBF2, NFIC, ATF2, KDM2B, LHX9, NOTCH3, NFE2L2, TOP1, MYF5, BATF, ZBTB25, ARID3A, ARNT, TP53, UBN1, TFAP2A, SOX2, CUL4A, MEF2A, NUP98, KMT2A, PHF5A, IVNS1ABP, ESCO2, GMEB2, STAT5B, HAND2, KDM6A, RUNX1T1, E2F7, ATF7, KLF6, FOXO1, TET3, AFF1, POU5F1, MYC, DMC1, PATZ1, RB1, ZNF467, MECP2, TRPS1, CHD1, E2F4, DRAP1, SPDEF, SPI1, ASCL2, SCRT2, MYOD1, ZSCAN2, MYB, GREB1, HBZ, EGR2, RBM22, SMAD4, KAT7, PALB2, ETV1, MIER3, MED12, DNMT3B, SIRT6, DACH1, CREB3L1, NANOG, NR2F2, JUND, TAF15, NFATC3, INTS11, MYBL2, ZNF317, WT1, RBM25, AFF4, ESR1, MAX, TP63, ZBTB21, HNRNPC, SRSF3, ERF, KMT2C, KDM4A, ZSCAN9, ARID2, MAFF, FOS, PBXIP1, SRSF9, MAFG, IRF9, NR5A2, PDX1, CDK8, HIF3A, NR2C2, CAT, ZBTB24, TFE3, PRPF4, SP2, KDM3B, NCAPH2, PPARD, GTF3C2, CBFA2T2, BRD1, PRDM14, INSR, MYOG, ATF1, RORC, ZSCAN4, ZBTB48, ETV6, OGG1, TAL1, MXD4, NELFE, SNRNP70, ASCL1, NUP153, CDK9, ZEB2, STAT3, BCL3, ZNF350, HNRNPLL, LMNB1, HOXB13, ATF3, SATB1, CNOT3, CREB5, CDX2, NIPBL, EWSR1, BRD7, DEAF1, PHOX2B, ZNF580, ZNF143, SMARCE1, ATF4, PGR, SIN3B, RNF2
Column: ADVS-11-2400741-s001.docx-3-Human_GTRD_2

Genes (116): PMEPA1, L3MBTL2, KLF9, ZNF3, TLE3, U2AF1, BCL6, ORC2, USF2, CEBPG, TRIM28, MAF, FEZF1, E2F6, CRY1, STAT1, E2F1, ETV5, SMC3, ZBTB20, IKZF1, MCM7, PAX3, KLF16, ARID1A, ZNF148, KLF5, STAT5A, ZIC2, ZNF444, TRIM24, NONO, HMG20B, FANCD2, ZGPAT, CEBPA, GCM2, TBP, SOX4, HNRNPL, MYCN, HNF4G, HBP1, CTCF, ERCC3, ZNF398, PARP1, SOX5, ZNF384, HDAC6, RARA, TCF7, FOXM1, ZNF792, SUPT16H, HDGFL3, ZIC5, FOXA1, NFYA, GATAD2A, HHEX, H2AZ1, FGFR1, HDAC3, CBX2, CBX8, GATA1, STAT6, AMH, GATA2, STAT4, VEZF1, MXD3, PAX5, ZBTB40, JMJD6, TFAP4, AR, CEBPD, KDM1B, ZBTB14, GLIS1, KDM1A, ERCC6, HEXIM1, TCF12, BDP1, NCOR2, ME3, EGR1, ASH2L, NFATC1, XRCC4, PRDM1, GATA3, CASZ1, MAZ, FOXA3, HLF, USF1, RELB, ARID1B, MTA2, HEY1, SNAI2, CCAR2, SSRP1, OTX2, PKNOX1, JUNB, KAT8, TCF7L2, RFX1, SP5, POU2F1, IKZF5
Column: ADVS-11-2400741-s001.docx-3-Human_GTRD_3

Genes (139): MSX1, CCNY, ZFAT, PPARG, SUPT5H, ELK1, SMAD3, TLE3, PEX2, SFMBT2, NCOR2, CDK9, ETV5, RSF1, XBP1, CBX2, SIX2, GLI2, HDAC3, GFI1B, HNF1B, SOX11, NKX3-2, USP16, UTP6, UBN2, FEZF2, PRDM16, NFIL3, FOXP3, PAX5, NUP153, GATA1, BRCA1, RFX3, RTF1, HNF1A, ELL3, NELFA, RBPJ, SINHCAF, CTCF, SOX3, E2F3, TP63, SP1, STAG1, HDAC1, DNMT1, RUNX2, ETV6, ZNF281, KMT2D, HEY1, TP53, ETS2, CHAF1B, HCFC1, TET3, CREBBP, BMAL1, ASCL2, LEO1, ESRRA, SP7, PRDM13, LHX3, NOTCH1, PAX7, CBX7, CDK8, IRF3, CTR9, ERF, NUP98, TET2, THAP1, VSX2, LHX2, ISL1, PCGF3, GATA2, HNF4A, FOXO1, CTCFL, SMARCA4, MEF2A, ATRX, DPEP2, KDM2B, NEUROG2, PKNOX1, GATA4, YY1, TFCP2L1, ONECUT1, LDB1, EBF2, PCGF6, KDM1A, INO80, POU3F1, ZFPM1, NR6A1, ACAA2, EZH2, MEIS1, IRF9, HDAC2, ELOB, SMC3, IRF4, SUPT16H, NKX2-1, TOP2B, ZIC2, JUND, CDX2, FLI1, SPEN, KMT2B, ZIC3, OGDH, BRD4, JUN, STAT6, NR5A2, MSL1, RFX1, BACH1, PWWP2B, SOX17, SP9, STAG2, RXRA, TEAD4, STRA8, RNF2, TCF3
Column: ADVS-11-2400741-s001.docx-3-Mouse_GTRD

Genes (152): TBPL1, SIM2, RELA, TFAP4, RORC, RUNX1, NCOA3, TAL1, TERF2IP, HEY2, SOX4, ESR2, SOX2, FOSB, NCOR1, VDR, PRDM14, DPY30, KDM6A, JARID2, CDK7, EP300, HIC2, NKX6-1, MYC, NKX2-5, NELFB, ONECUT2, NKX2-2, AFF3, ZBTB17, PHRF1, PROP1, SAP18, CLOCK, DLX5, NRDC, CBX3, NANOG, TCF7L1, FOXH1, SMC1A, SNAI1, FOXF1, NFE2L2, NR1H3, ABCC9, SMARCC1, KLF3, ASXL1, KAT8, GFI1, LMO2, IRF8, CHD4, RARA, SOX9, USF1, ZFP92, BBX, ARID1A, ANPEP, LIN28A, KLF4, CEBPE, SALL4, CBFB, IRF1, PRDM15, MED26, NCAPH2, AHR, SMAD1, ESR1, NFIB, EOMES, MED1, NR1D1, SIN3A, TWIST2, NPAS4, BRD2, SUPT6H, LYL1, BTAF1, PTF1A, SNAI2, LMNB1, RBBP4, TCF12, RORA, MTA1, SALL1, SIRT1, TRIM28, SMARCA5, AURKB, DPPA4, GTF3C1, MED24, PPARA, SRF, PLAGL1, TBR1, OTX2, ERG, CREB1, SUZ12, TET1, SREBF1, MORC3, MAFK, DMRT1, SMARCAD1, ZEB1, FOXL2, MYOD1, KLF5, TCF4, THRA, MED23, RAD23B, ATOH1, PROX1, CEBPB, ELF5, NKX3-1, ATF3, ETS1, ELL2, REST, NRF1, FLOT1, PURB, SMAD4, MYOG, PPARGC1A, PHF21B, BCL11B, NCOA2, HOXB5, HAND2, ZNF24, ZFP57, KMT2A, RUNX3, HDGFL2, DMC1, FOXK1, YAP1, OLIG2, SHOX2
Column: ADVS-11-2400741-s001.docx-3-Mouse_GTRD_1

Genes (102): PHF6, E2F4, MTA2, CEBPG, HOXA13, TBX3, MAFG, RAG2, TBX5, SMAD2, RAG1, ATF4, DPEP3, E2F1, TAF10, RARB, FOXA1, ATF7, DPF2, NFYA, STAT1, STAT3, HOXA9, BCL6, RAD21, POU2F3, NFATC1, MEF2C, NFIA, SIX4, CRTC2, NCAPD3, JUNB, SIRT6, GTF2B, NPAS3, PHF5A, STAT5B, NR1H4, CEBPD, TFAP2C, RAD51, PITX1, PAX3, ESRRB, NR1I2, NIPBL, AFF4, MED12, AR, TEAD1, DNMT3A, CRX, BAZ1B, TBL1X, KAT5, KMT2C, SETDB1, TBP, NEUROD2, MSL2, KDM4C, DPPA2, TEX10, SSRP1, PPARD, MAFF, SMYD3, NEUROD1, ZBTB2, RBFOX2, BHLHE40, GPS2, MECP2, NR1D2, IKZF1, INSM1, MEN1, CHD2, UTF1, POU5F1, SATB1, FOXA2, BMI1, NR4A1, CREB3L2, POU3F2, CEBPA, MYCN, STAT5A, EBF1, PCGF2, ARNT2, CXXC5, DNMT3B, GATA3, PRDM1, KDM2A, FOSL2, KDM3A, CAPG, NELFE
Column: ADVS-11-2400741-s001.docx-3-Mouse_GTRD_2

Genes (154): MAFK, NFIC, GATA6, RNF2, HNF4A, CREB1, MAFF, EP300, NRIP1, CTBP2, SIN3A, MBD4, SP1, SMAD3, ASCL1, STAT1, RUNX1, ARID3A, FOXH1, SP4, YY1, ELK3, SMAD1, HDAC2, HDAC1, AR, TERF1, E2F4, DUX4, ELF1, SAP30, PAX5, ZNF263, USF1, NANOG, RAD21, NKX2-1, TCF12, MYBL2, MAX, JUN, E2F1, PML, ATF3, REST, EWSR1, GTF2B, HNF4G, RXRA, RELA, BCL11A, TCF21, RBL2, RB1, RFX5, CBX2, ERG, SMARCA4, RYBP, LHX2, RCOR1, CBX3, GATA2, MAZ, BMI1, KDM5B, STAG1, NCOR1, PHF8, TEAD4, ZNF384, TRIM28, SPI1, EGR1, POLR2A, FOSL2, SOX2, FOS, TAL1, MEF2A, FOXO3, STAT3, IRF1, KDM4A, BATF, FOXP1, CDK9, FOSL1, KDM4C, MYOD1, UBTF, TCF7L2, E2F6, GRHL2, MED1, LMNB1, PBX3, GATA4, TAF1, TP53, ARNT, ATF2, MYC, DDX5, E2F7, ZBTB7A, NR2F2, MYB, NR3C1, CREBBP, VDR, PAX6, CDK8, CEBPB, MITF, BRD2, SUZ12, FOXA2, OTX2, EOMES, GTF2I, SRF, CEBPD, CTCF, ONECUT1, BRD4, FOXM1, GATA3, FLI1, MXI1, RUNX1T1, TFAP2A, RUNX2, GATA1, MYH11, TBX21, NFATC1, BCL6, CEBPA, KMT2B, CHD1, REPIN1, JUND, KLF9, KLF4, WDR5, SMAD4, STAT5B, FOXA1, TFAP2C, ETV4, ETS1, PGR, ESR1
Column: ADVS-11-2400741-s001.docx-3-hTFtarget

Genes (26): SP2, FOXG1, SP4, ORC1, BRD4, SRF, JUND, CDK8, SP1, MYB, RFX5, EP300, REST, ZBTB7B, IRF1, FOXA2, BTAF1, STAT3, NOTCH1, HDAC2, SMAD1, TCF4, SMARCA4, SPI1, POU5F1, SP3
Column: ADVS-11-2400741-s001.docx-3-HumanTFDB

Genes (14): SRF, SMAD1, SPI1, SMARCA4, JUND, REST, CDK8, EP300, HDAC2, BRD4, IRF1, FOXA2, STAT3, SP1
Column: ADVS-11-2400741-s001.docx-3-MERGE

Paper: PMC11425837
